Paper: PMC9345398 (part 7 of 14)
Gene lists read by software from the paper's tables and supplementary files (Rummagene). Names were converted to human gene symbols, whatever the organism studied; row order is not kept.

Column: CTM2-12-e886-s007.xlsx-Hamster-Liver-Gene
Caption: Table S2. DEGs in cells of different tissues across all species  Click here for additional data file
Genes (497): SLTM, PYGL, SLC4A7, KLF12, PRICKLE2, ITIH3, PARD3, CPQ, PTPRD, SLCO1B3, VAV3, MAN1A1, EFNA5, CALCRL, JUN, CTSD, CCN1, MAGI1, RBMS1, AARS1, GGNBP2, BLVRB, PNISR, SGMS1, USP9X, PEMT, SLC22A23, PAM, C1R, HAO2, RALGAPA2, AP2A2, CNOT7, FOS, DOK3, ACOX2, LBP, ABCD1, LDLRAD4, PGM2L1, PCSK6, EGR1, SLC20A1, GRB14, SGK1, GNAI2, ZFPM1, TPM1, ARHGAP31, VPS13C, CLIC4, MAMDC2, MTSS1, TOM1L1, PKN1, ANK3, PDE3A, REV3L, KCNMA1, EEF1A1, C7, PTK2B, G6PC1, ZNRF1, PLCB1, CYP7B1, TCF4, EGFL7, NFIB, ABCA6, NOD2, HPX, EDA, SLC17A3, G0S2, SYT5, KIF12, NFIA, SAT1, HSPA8, MASP2, GSTP1, RBMS3, CLEC4G, SLC9A9, SDC2, VCL, NCKAP1, SEPTIN11, ONECUT1, FRMD4B, VCAM1, UQCRQ, SPP1, HNF1B, CPS1, UBA52, MRC1, ZDHHC9, MINDY3, CTSC, MAGI3, SSBP2, FBXL7, NR1H4, ZFP36, ACSL5, FTO, NOS1AP, TMSB10, RING1, SPTBN2, GCLC, CEMIP2, ASGR1, GADD45A, NAMPT, RGS6, NRBP2, ACSM5, PDZRN3, RASAL2, ITLN1, RAPH1, DOCK10, ARHGAP42, SLC27A5, CTNNA3, TANC2, PDE7B, ARRDC3, SGIP1, MEF2C, PNN, SLC35D1, ST6GAL1, FGGY, DDC, ATP6V0C, GBE1, MYO1D, ME1, BMP2, CXADR, EGFR, HHIP, NECTIN3, TCF7L2, EPC1, ERRFI1, DDX39B, NET1, SLC25A47, INSIG1, SNRNP70, MACF1, SKAP2, DMXL1, NSD3, SRGAP2, ARPC2, ALCAM, ARL15, SEC16A, FRMD4A, SLC38A3, ALG9, RARB, IQGAP2, RSRP1, ACLY, NFE2L2, VPS13A, CPEB2, SSH2, HGF, B2M, PNPLA8, ADAMTS1, CLK4, DENND5B, STAB2, ITM2B, KDR, SRP72, SPTAN1, ACADL, INPPL1, PID1, FYB1, SPTBN1, F11, SETD5, ATP2B1, MYO10, MERTK, DCAF11, MGLL, GATA4, CTSB, IGF1, PCM1, FOXP2, PEX14, TUT4, C1QA, ARL4A, STARD10, CCNL1, PANK1, AKAP8L, EXT1, RPS10, INPP5D, ADAMTS13, DPYD, CST3, F5, ADK, CAMK2N1, FCHSD2, DIAPH2, BAIAP2L1, ACSM1, FHIT, PTPRK, NDUFC2, SLC44A1, HECW2, LARP1B, IL10RA, TSPAN7, XDH, APOC1, CCDC88A, MED13L, STARD13, ASH1L, ANKRD44, RTN4, SLC2A2, ZFP36L1, PRR16, AQP1, KLF3, SEMA6A, PHYH, CLU, LGR4, MSI2, GAREM1, SOX9, ARHGAP15, MAF, SOX6, FOXP1, FAT1, SIK3, CUX1, TMEM150A, PARD3B, KANSL1L, KRT18, MBNL2, NCOR1, SRSF5, BCAS3, ACTB, KLF6, ACER3, SLC35D2, A1CF, ZCCHC14, STIM2, LRCH3, ABHD2, ADGRL3, ITCH, LDB2, LPCAT2, DIP2C, SLC37A4, PHLDB2, LAPTM4A, RPL32, DUSP6, GPC6, CPEB3, PDHB, RARRES2, SNX2, CDH2, GUCY1B1, TDO2, APOC2, DLC1, NNMT, BTG2, RPL14, PPARA, GRK5, CSNK1A1, ABCB11, GNAS, BHLHE40, HACD2, SLC22A1, ETS1, SLC8A1, CD81, ABCC5, SBNO2, CFP, SLC22A17, SRSF10, FNDC3B, TNKS, SLC38A4, PPP1R3B, BMPR2, CHKA, PDE4D, TNXB, CXCL12, GPAM, ALDH1A3, PEG3, KHK, KCNN2, PBX1, LCP2, RND3, SCHIP1, PAH, NF1, OIT3, EHBP1, RBPMS, DCDC2, F8, ABTB2, PLCE1, ADNP, CPED1, HGFAC, FGFR3, ABCC2, SLC25A13, ADGRL2, MEIS2, MYCBP2, NCKAP5, ZBTB20, ABCB4, RELN, SRSF11, RAC1, STAT1, STAB1, PROX1, FTCD, DNASE1L3, BAAT, PZP, PIK3R1, HYCC1, SNTB1, SMOC1, RASGEF1B, RINT1, GCNT2, MASP1, RPS11, STEAP4, ARHGAP5, CCBE1, ZNF609, RNF144B, ACAD11, HSPB8, DERL1, WWOX, RPS27A, C8A, SHANK2, NRP2, TAT, CEP85L, SREBF1, PFN1, RYK, DNM3, SLC6A12, TP53INP2, ACSS2, PKHD1, C4B, TNRC6A, ANKRD31, EFNB2, AHSG, ABCD3, HS3ST3A1, TTR, RPS19, LEAP2, ANGPTL8, TEAD1, LPIN1, YPEL5, CADM1, HEXA, ARID5B, CHSY3, GPHN, CPEB4, GK, IRF2, ACACA, CCDC141, FHL2, NRP1, ITGAV, SNX24, MID1IP1, EFNA1, GPD2, FMNL2, RGL1, RASGRP3, GAMT, ITPR1, PRDX4, ZFPM2, COL3A1, SLC25A21, HAO1, HMGCR, ZEB2, SBF2, ASL, LPCAT3, PC, CDO1, PLPP3, PABPN1, VKORC1L1, LRMDA, C1QC, BICC1, PTP4A2, UVRAG, ADRA1A, MST1, RGS16, PLXNA2, IGFBP3, AIG1, GDA, HLF, MS4A6A, PDE8A, CBLB, RAPGEF4, VMP1, FMN1, ELL2, THRSP, PRG4, GCC2, TMSB4X, TIMP2, C1QB, ZNF608, FAH, AGAP1, GAB2, DCN, FMO1, IGFBP7, CDKAL1, ACSM3, ZBTB16, FGFR2, RORA, DSP, SLC17A2, HHEX, SALL1, AGMAT, ID2, CTNND1, ARAP1, SLC38A2, SEMA6D, EMC2, BCL2L1

Column: CTM2-12-e886-s007.xlsx-Hamster-Kidney-Gene
Caption: Table S2. DEGs in cells of different tissues across all species  Click here for additional data file
Genes (828): CRYBG1, STARD13, HIBCH, EHD4, CUX1, ADGRF1, RARB, DMXL1, NCALD, TJP1, GSN, NT5E, TSSC4, DNAJA2, GABARAPL1, ACSL1, RAB5IF, SYT8, LAMB2, FAT1, FMNL2, CBLB, FILIP1, RPS6KA5, TINAG, TOB1, COL4A3, PPARGC1A, BNIP3L, TOPORS, SLC44A1, TNS1, MBNL2, PPP3CA, LHX1, ZFP36, SIK1, ARHGAP24, ARRDC3, KHK, FAM3A, MSRB3, PLCL1, GPM6B, BICD1, ANKRD1, RBM47, TRABD2B, ATP10B, VIM, TMTC2, FRMD4B, ID3, CA12, IVNS1ABP, MGAT5, FTO, VGLL4, ATP11A, FGFR2, CYFIP2, CPEB2, IGFBP5, ACSS2, MXD4, ITCH, SVEP1, DACH1, SLIT3, ATP6V1C2, VDR, PDE4D, THADA, VSIG2, SDC2, TCF4, HLF, BAIAP2L1, SSBP3, RNF43, FBLN5, PAPPA, DCN, FHL2, DNAJC1, FMN1, NHS, GPR39, ZDHHC1, HEXA, CAPRIN1, RHCG, ACO1, CST6, GRB14, SPARC, MLLT3, SLC13A1, LGALS3, GLYAT, ADGRL2, ID1, ABCD3, CLCNKB, ASIC2, KDM6A, NHSL1, LRRCC1, ABCA5, G3BP1, PPP1CA, CEMIP2, TBC1D1, MAN2A1, FTH1, ILK, IER3, CTTNBP2NL, PAN3, FNDC3B, FTL, GRIP1, KLF7, NEDD4L, RAI2, GMDS, ADK, ACSS1, ATP2A2, ZNF609, AGRP, CCND1, ATP6V1A, MAP6, OAT, MRFAP1, TUBB2A, KRT15, SCHIP1, PCDH19, HGD, SLC3A1, ERRFI1, ATP6V0D2, IFITM10, CA2, GRK5, PCNP, SMC5, FBXL7, GCNT2, SLC26A7, SLC5A8, AREG, RAB5C, MT-CO1, CLMN, SLC12A2, ALPL, TNFRSF21, B4GALT4, FBXL6, MPPED2, PTBP3, STUB1, MCCC1, SPAG7, NPHS2, COLEC12, EGFR, RUNX1T1, PELI1, ATP6V1G3, SLC22A6, CERS6, GGT1, CD2AP, DTNB, AQP6, ELMO3, FAH, MEF2C, RPS16, IQGAP2, BACE2, LRP2, CDON, TPT1, RABEP1, IGF1R, TYRO3, SLC25A21, SDK1, MYLIP, BMP2, ZNF710, ARHGAP32, MME, FAM117B, RAP1B, SLC12A6, MAGI3, SPTSSB, PLAU, TOX3, SOX5, MAL, ITPR1, PARM1, MAP3K1, KIF12, PARD3B, CACNB2, FNIP2, FN1, ACOT8, HOXD8, NFKBIZ, CDC14A, RCAN2, DUSP6, CCN1, MYOF, JUN, SPATS2L, HMX2, NRP1, PKHD1, HOXD3, RIPK4, SLC8A1, RBPMS, PTPRD, LGR4, CPQ, NINL, HDAC8, SGMS1, KCNJ16, ACY3, SDC1, P3H2, DUSP1, COL4A2, SH2D4A, PLXNA2, SUCLA2, KCNJ15, GNAS, S100A4, SLC38A2, ATP8B1, KCTD1, SPPL2A, NPHS1, PALLD, COL18A1, ARHGAP28, PROSER2, ALCAM, ELP4, EGR1, ATP5PB, AKAP11, RAB10, NPNT, DNPEP, CTSD, ACAD11, PLEKHA1, MT2A, RAB11A, NALF1, ATP6V0C, ERMP1, FABP3, MARCKSL1, NFIB, PLCB4, CDKL1, WLS, ZSWIM5, PDE1A, BCAM, ZNF706, BTG2, SLCO3A1, KCNMA1, GABARAPL2, PLPP3, TLE4, TIA1, GSK3B, MALT1, PPP2R2A, GAREM1, PIM3, GPC6, CDK14, PKD1, UMOD, MSN, ARNT2, SNX2, ABAT, RAB24, ARAP1, SLC26A4, THSD7A, PTH1R, HNF1B, USF2, HACD3, IDH2, PKDCC, PDGFA, PID1, ADCK5, MGP, SPNS2, CTNND1, CDK17, MYO5B, AKAP13, FUS, SGPL1, NXN, HECW2, YWHAG, MEIS2, WWC1, ANKLE2, MAGI2, ACADL, MAX, SOX6, NEBL, ADAMTS1, STT3B, FA2H, DOCK6, PTPRA, PALM2AKAP2, NFIA, CNNM2, ARL6IP1, SLC25A13, SEC61A1, VEZF1, ST6GAL1, TNNI2, RNF144B, NBEA, LUZP1, CARMIL1, ZBTB38, CCSER1, PIP4K2A, SGK1, PFN1, NPTN, DDC, CHD6, OSBPL6, SHANK2, SERF2, TMEM213, SLC6A18, NHSL2, TIMP3, ZEB2, RBMS1, LMX1B, TANC2, PHACTR1, PTPRK, RGL1, VAV3, EFNB2, RAC1, RABGAP1, ADCY6, CPEB4, ATP1B1, ADGRL3, LDB2, ARGLU1, CLMP, ASPA, NRP2, SLC22A8, RPL3, SORL1, DIP2B, ADGRF5, EPC1, PDZD2, LMO4, CASZ1, RALGAPA2, DMRT2, ARSB, LAPTM4A, KRT8, MSRA, PHF21A, AKT3, YPEL3, PTP4A2, GIGYF2, ABTB2, AQP1, MDFIC, KLF3, PUM2, WWP1, NR3C2, ZFP36L1, FAR1, EEF1A1, YWHAE, FMO2, C7, DPP4, PTDSS2, FOXN3, NCOA7, ZBTB20, MITF, GATA2, RB1, UGT1A1, UCHL1, VWA8, ADNP, ANXA2, RNF128, EMCN, LPP, PTER, GRAMD1B, ARHGDIA, PDE4B, BNC2, HOOK3, NRG1, PTPN13, SPTAN1, COX14, TAGLN, CAMKMT, TMEM59, MAML3, CTNNB1, TBC1D10A, DLG2, CYP2E1, RAPGEF4, CD81, TEAD1, ARHGEF12, ADAM10, RGS6, SERPINH1, GLDC, ACSM1, ARHGAP18, SIPA1L3, EHF, C1QTNF7, ABCC2, EHBP1, ID2, ITGB8, THOC2, CHN2, BRI3, GALNT3, TOM1L2, SLC4A7, TSPAN7, CAPZB, TAGLN2, LMO2, CACNA1C, PRDX6, ADIPOR2, TM9SF3, TCF7L2, EGFL7, PLCE1, MINDY3, MBNL1, FASTK, STXBP6, GPC4, GLUD1, ARL15, GATA3, FOXP1, LIN7A, ZCCHC14, MT-ATP6, STOX2, PLEC, NAPSA, TGM2, FLT1, LPCAT2, PBX1, LPL, ELMO1, MIOX, MAGI1, RAPGEF6, SDCCAG8, ITGA6, SRSF5, ARB2A, ARID5B, TTC28, AGO4, KL, MSI2, LMO7, ELF1, LTBP1, AMMECR1, BEND7, PLCG2, SATB2, DOCK5, WT1, NCKAP5, SLC12A3, ETS1, PTPRG, C4B, H3-3B, ARHGEF28, NRIP1, LRMDA, MGST1, TEX15, ZNF366, TMED2, SEPTIN11, THBS1, ZNF697, SLC12A1, RPS6KA1, PSPC1, STK39, SLC4A9, PARD3, MT-CO3, PALS1, TGFBR2, FLRT2, SCNN1G, LDLRAD4, RALGAPB, SLC20A1, GPHN, NFE2L2, HHIP, VMP1, KIF23, SLC35F5, SSH2, CCBE1, CYYR1, RALBP1, NPR3, IQSEC1, PHLDB2, NBL1, S100A6, COLGALT2, ITGB6, ATP6V1B1, RYR2, ARF1, SUGCT, RPS18, EMP2, PDCD10, CALCA, MMP15, GRHPR, OSBPL1A, HSPA5, KALRN, JAG1, NR2F2, MYO10, SLC7A13, BTG1, CDC42, COL4A1, MIER1, UPK3A, MEIS1, PRKAR2A, RCOR3, BCL2, HNRNPR, MTSS1, RALGAPA1, APP, RHBG, PDZRN3, ASH1L, TMPRSS2, GLIS1, VCL, TMEM164, DSP, ABHD17A, MAFG, DLG1, FRMD4A, ACTB, GALNT18, GPC5, LARP4B, ASS1, MPRIP, BRD1, SNRK, ZHX3, MINDY2, PDE7B, CALD1, ZNRF1, PDE11A, PDE8A, KIF26B, RASSF9, MAPT, NET1, PCDH7, AFG1L, RBMS3, ATP6AP2, ENAH, APBB2, PEG3, MECOM, SGIP1, CDK6, CYP24A1, IKZF2, IGFBP7, USP13, KCNK1, STC1, GALNT7, TMEM45B, FGFR1, PTMA, EBF1, ZNF608, ATP6V0A4, CXCL12, UBE3C, WDR72, SPTBN2, GPATCH8, KIT, PRDX3, ACAP2, STAG2, CDH16, KRT19, KCNQ1, GPC3, TAOK2, PEX14, HSPB1, PPP1CB, SLC22A23, TFCP2L1, CGNL1, TPM1, UPK1B, ITM2B, ACER2, SPP1, PHACTR2, MGAT3, ARHGAP26, MED12L, RNF19A, TMEM150A, FGF13, SIK3, GABRB1, PRKD1, RPS5, ACY1, TANC1, EXT1, ADCY9, PIK3C2A, GAB2, SEMA3G, FHIT, MAP3K20, LDLRAD3, ACSM3, DCAF6, PTPRO, DOCK4, BCL6, STX18, EYA1, TNFAIP8, ISCU, LRRFIP1, TMSB4X, BICC1, SERINC3, IRS1, DCDC2, PAH, MAMDC2, B4GALT6, CDC42BPA, UNC13B, FGFR3, TLK1, KANSL1L, B2M, PERP, GNAI2, AQP2, UVRAG, HSPA8, LRRC28, PTGIS, RNF152, IFITM2, HIBADH, ESRP2, CSDE1, RTN4, HOXB4, DNM3, APOE, GK, ATP1A1, MYO1D, SECISBP2L, ELOVL7, SLCO1B3, NELL1, RND3, SLC17A1, ZBTB16, HOXB3, TBX2, SPTBN1, LLGL2, SLTM, LARGE1, ZFPM2, WASL, CASK, KLF6, MYCBP2, PAMR1, ARHGAP31, STAT1, HES1, SH3RF1, PPP1R9A, GCLC, RASA2, FCHSD2, PFKFB3, KIRREL1, RORA, GRK2, FURIN, PDE3A, DLC1, G3BP2, XDH, FGGY, CLU, SMIM14, CACHD1, LAMA4, PRKCH, FOSL2, NCKAP1, LCORL, TUT4, PLCB1, PAX8, PPP2R3A, SIM1, EFNA5, CLDN7, G6PC1, GFPT1, CLIC4, PLAT, TSHR, DGAT1, GDA, LIMK2, KRT7, RAP1A, ELOVL5, CADM1, DDX10, KRT18, CDH2, S100A11, ERBB4, ANK3, FOS, ITM2C, SMAD6, FAM13A, ARPC2

Column: CTM2-12-e886-s007.xlsx-Hamster-Heart-Gene
Caption: Table S2. DEGs in cells of different tissues across all species  Click here for additional data file
Genes (1268): NBEA, H3-3B, VPS13A, HIPK2, BANP, CDS2, ZMYND8, PHACTR1, GRAMD2B, GALNT13, GSN, CSRP3, CRYBG1, BCL2L1, RPS6KA5, GBE1, CASZ1, MAML3, STAU2, SLIT3, RALGPS2, LIN52, ST6GAL1, ACBD3, CYP2E1, FBXL7, ADRA1A, CNTN3, DCAF6, NXN, TMTC2, ZEB2, KRT8, PCBP4, RNF207, PHLPP2, CDHR4, ENAH, NR3C2, RDH10, SLC20A2, MYH6, DAPK1, INPP5D, RRAD, PDE3A, STIM1, MYL6, MSRA, FCHSD2, NCEH1, TGM2, CCDC3, PFKM, GPT, SEL1L3, ABLIM3, CHD7, EEF1A1, GRIPAP1, PDLIM5, SRXN1, KMT5A, PLXNA2, HMG20A, LARP4B, CAP2, KMT2E, TMTC1, ST3GAL3, TRIM63, P4HA2, S100A6, TMEM135, DCN, EBF2, FBN1, LMAN1, MACROD1, CRYBG2, NOD1, BCKDHB, MYL3, PRDM5, LMO7, RNF130, RAMP2, GRIK2, ADCY5, TCAP, PALLD, PHKA2, PRMT9, CDC73, CREB5, DTX3, UAP1, FBH1, ZBTB20, TAGLN, TLL1, TMEM98, MAPRE2, ITSN2, LSP1, SMIM14, CSF1, PTPRG, MBOAT1, SEMA6D, AMPD3, BICD2, RNF19A, ASB11, ARHGAP31, SLCO3A1, S100A4, DLC1, VSNL1, ATP1B1, DOCK4, ITGBL1, SORCS1, TGFBR3, WWTR1, CTTNBP2, NOS3, IGF1R, TRABD2B, SSBP3, EPB41L4A, GABARAPL1, MFN1, DHRS11, ANKRD26, NFIA, TMEM132D, FNBP1, RBM24, PECAM1, SOX6, APOE, ADAM19, NHS, ARHGAP5, RBPMS, SDK1, IL1RAPL2, EFNA5, SNTB2, BICC1, SNTB1, FHL2, CDK6, SLC22A23, CDK17, STARD13, CHST15, FBXW7, TJAP1, ANO4, MAN1A1, DTNB, CORIN, PTMA, HLF, CD34, SRL, KIF21A, MPRIP, ASB14, SPEG, IL20RB, MYO5A, DESI2, ANO6, SLC24A3, OSBPL9, CACNA1C, PHLDA1, NFIB, RPS19, ACTC1, NR1D1, CLASP1, RPS16, DOCK10, SULF2, KLF6, LRP6, TIMP2, NOD2, TESC, GALNT17, FNIP1, CELSR1, NUAK1, CLCN4, FMNL2, EYA3, G0S2, SLC30A9, PHYHIP, ZNRF1, DIP2C, H2AJ, MYOM2, IGSF11, MSN, KLF4, MAGI3, DNAJC24, LONRF1, AGAP1, CASQ2, PCDH9, ARF4, PHYH, FLT1, ZFP36L1, MRC2, CYYR1, NFKBIA, AMMECR1, ABCC5, KBTBD12, PLAG1, ECI1, KLHL29, EGFR, CIITA, BCAM, PLEKHA6, AGL, COX4I1, MYH7B, MT2A, GFM2, DENND2B, APMAP, THY1, RGS6, SORBS3, SESN1, GPR22, ADGRD1, SNX2, GAS7, TNXB, EFNB2, ANXA2, LRRC1, UPK1B, ZEB1, SLC24A2, ROR2, MYL2, PDE10A, EHBP1, SCMH1, JUN, TAGLN2, CLASP2, CCDC80, SCHIP1, IDO1, GHR, MFN2, SLC9A9, GPATCH8, DSP, TEAD1, NTN4, ARHGAP42, PFKFB2, HOMER1, DPP4, ASB18, LTBP3, NFKBIZ, LDB2, SDHA, ZFPM2, FILIP1L, MECOM, PIAS4, DENND1B, TAFA2, EIF2B4, SUPT3H, BCR, TNRC6A, BAIAP2, RHOJ, TRPC1, MARCHF8, VAV2, RSPO1, RNF115, RARRES2, MAST2, ELMO1, FYCO1, HDAC4, HDAC7, FYB2, MCCC1, ME1, SLCO5A1, VCL, FH, PPP3CA, RAMP1, CNTN1, COBLL1, THRB, HSPB6, MYLK3, TECR, ETS1, CDON, HSPA8, ARPC1B, IMPA2, HAS1, FLI1, CAVIN2, B4GALT4, DGAT2, ITGB6, ANO1, GRK5, IGFBP7, EPB41L2, ADPRHL1, PRKAA2, GRB14, MCCC2, NHERF2, GGTA1, PCDH7, PCMTD2, CAMTA1, NID1, FIGN, MSANTD2, INPP4B, GAREM1, LDB3, HIPK3, MSLN, PON3, FRAS1, TMSB4X, FADS3, ACTA1, NRP2, GALNT12, EPHA4, IFRD1, UBE3C, LYN, FBXO31, VWF, FABP3, PPARGC1B, ARHGEF28, TPM1, NDUFB6, MBNL2, DPF3, RYR3, PPP1R14C, SYT14, PRKAG2, NCAM1, PLEKHM3, ATP2A2, ANTXR1, PSME4, RBM20, GAB2, MYOT, SHE, SVEP1, FASTK, ZNRF3, HERC1, COQ8A, CTNND1, KCNH2, MYOF, USP13, LGALS3, DZIP3, FOXP1, SLC11A2, FAM234A, ARHGAP18, ARPC2, SLC20A1, KIF1B, GPC6, MAGI1, GADD45G, EPS15, WT1, PDE11A, GXYLT2, COL1A1, NCKAP1L, RPS27, FRMD4A, SLC16A10, TRIP10, CD36, ZRANB1, PRKG1, CTTNBP2NL, TIGAR, CTSS, CYGB, POU2F1, NPEPPS, EHD2, DYNC1I1, DAZAP1, DECR1, IVNS1ABP, ID1, ATP13A3, DPF2, TRIT1, GCNT2, PRRX1, HEPACAM, CEBPZOS, CSMD1, HS6ST3, NOS1AP, TENT5A, ABL1, PHKB, CPEB4, MERTK, ARHGAP24, TOM1L2, PLCL1, NRXN3, OSMR, ALPK2, MNAT1, XDH, IFT81, TEF, DMD, CLYBL, RCOR3, PARVB, CMIP, CLIC4, FGF12, ALPK3, ZNF423, PACSIN3, EPHX2, KCNJ2, KRT18, TSC1, FOSL2, GOT1, BCAR3, SLC4A3, PREX1, MINDY3, PRPF40B, CPNE8, CDADC1, ANKRD28, MEIS2, DNM3, PCSK7, AKT3, ERBB4, COL4A1, FSD2, SERPINH1, TGFB2, GALNT7, ITGB8, AKAP6, WWOX, ATP1A1, HCN1, ACAT1, ANK1, RAPGEF4, TMEM94, GATA4, CDH5, RCAN2, SYNGR1, SUSD6, STIM2, PID1, KLHL24, VAMP8, ICAM2, LRIG1, CLPX, SOCS2, TSPAN7, PTGS1, BTG2, GJA1, NRP1, SLMAP, CSMD2, CST3, CCSER1, GMDS, STX4, NF2, UBA2, ELP4, GNAS, TNNT2, ACACA, PAXBP1, THSD7A, FYB1, REEP1, ADGRL2, ARHGAP12, RNASET2, DDX5, FMN1, OSBPL10, MYZAP, CHKA, ANKRD44, MAVS, INTS6, TNNI3, ANKRD1, MPP3, SIK3, TOM1L1, TAOK2, ANO8, TNRC6B, MDH1, APBB2, TBXAS1, F13A1, USP47, CLCN3, HTRA3, VCAM1, TOB1, ARL6IP5, APP, CDK14, ERC2, ITPKB, TXLNB, LAMA2, ARHGAP15, IDE, PGD, CADM1, RASSF4, EDA, ABCC9, CPED1, ABCD3, STX18, MAPT, CNOT12, SMPD3, CCDC141, GLI3, MIEF2, SPTBN1, TIMP1, OSBPL1A, ETFA, PTP4A2, COP1, MAPKAPK2, MBNL1, RNF13, SCFD2, DAG1, FXYD6, ABL2, PKD1, PROM1, PXMP2, CRYAB, ARL4A, ZC3H7A, USP20, SHANK2, PFKFB3, ESPN, SSH2, LIMA1, MINDY2, CALCRL, B2M, ELOVL5, CLU, RNPC3, PLIN5, ABCG8, GAB1, QKI, NKAIN4, ACSS1, MPC2, SEMA6A, GLIS1, ABHD6, UQCC1, SEMA3D, UBN2, MYBPC3, GLS, KALRN, LUZP1, GK, GUCY1B1, GDA, HSPA12B, NCF4, CELF2, FBLN1, PDE4DIP, RHOT1, TECPR2, USP53, ISYNA1, ARFGEF1, MET, SCN5A, ATOSA, PHPT1, TMOD1, JAZF1, ARHGAP28, C2CD2, PKN1, MYRF, GFPT2, PDE1C, DYNC1LI1, ACTA2, PARM1, ENTPD2, HADHB, RXRG, FOXN3, ZNF608, SCARA5, IGSF3, RASGRF2, UBE2QL1, FBXO32, RGS10, FAM222B, KIAA1549L, KCNQ1, SEMA3C, MCRIP2, PTGIS, MGAT3, ACKR3, ALDH6A1, TUFT1, FAT1, PDK2, FABP5, HECTD2, PDZRN3, ARHGAP44, PDE4A, MSI2, CXADR, SUCO, RGS5, RAB2A, GMPR, PDK1, ARID5B, ABTB2, BACE2, EXOC4, TRIM54, SCARA3, LRRC28, PDE1A, CDH2, NDUFS4, PSTPIP1, TEK, EBF1, GNB3, TRMT11, CD81, PRKD1, IQGAP2, BCAP29, PCP4L1, NLRC5, ANKS1A, ATP8A1, TXNDC11, TMEM164, SLC25A4, IL17B, COG5, HIGD1B, TNNI3K, AP3B1, ADCY9, ACSL1, SGMS1, PKHD1L1, PBX1, IRX3, EMCN, CEPT1, KANK2, ATP11A, RYR2, GLI2, CIT, THSD4, CAT, KLF3, PPP1R3A, UBE2D1, LPAR1, SVIL, ADAMTSL5, P2RY6, RHOBTB1, FLRT2, TXNIP, RBM5, NKAIN2, NAV1, CTSB, ESRRA, BMPER, FRMD5, SEC61A1, PPHLN1, UBR5, MACF1, ATP11B, RAP1GAP2, PIK3C2A, LAMA4, PCGF5, GAS1, MRPL27, CENATAC, NR2F1, NFYC, KLF9, ADK, GRID2, PLPP3, PDSS2, AIFM1, NRAP, NCKAP5, NPPB, ASPA, DYSF, PDE7B, PDK4, TNS1, B4GALT1, HSPA5, DDX31, PARD3B, CDC42EP3, CR1L, ETV1, CYC1, MAP3K20, PLCB1, DAPK2, PLOD2, LMOD2, ADAMTS7, PLEKHA1, PRDM16, BCAT2, ADAMTSL3, SH3KBP1, PDLIM4, PODN, RBPJ, RECQL5, PHLDB2, EXT1, TOX, PSMB7, MAGED1, HEATR5B, ADCY6, TULP4, SLC25A13, NPPA, ART3, FGF1, KCND2, WNK2, ZSCAN26, SNRNP70, FAT3, C2CD5, HSPB1, PALM2AKAP2, NTF3, DIAPH2, PLCB4, CHPT1, MYO18B, OBSL1, IKZF2, TCP11L2, ATAD1, TANGO2, SERPINF1, WRN, EGFL7, KCNIP2, ITGB1BP2, DYRK1A, LPGAT1, ACYP2, RBMS1, FAM114A1, SACM1L, RALGAPA1, AUH, PTEN, PALS1, FSD1L, CHCHD3, CCBE1, ZNF521, LPL, SH3TC2, BTRC, AIG1, BZW2, PKDCC, USP28, TIMP3, ITGA3, VGLL3, SNRK, GATA6, LRRFIP1, VIM, DPYSL2, BMPR2, VWA8, CACNA1I, GPAM, SMPX, DOCK5, RASA3, MYL12A, HHATL, TGFBR2, MYOCD, NUPR1, XIRP2, SGCA, GNAI2, GPM6B, ADIPOR2, VPS37B, APOO, PLCE1, PTPN4, ADCY7, MRC1, FTH1, COL18A1, NMT2, COL12A1, SLC25A26, SLC39A8, CTNNA3, EPSTI1, CACNA2D1, MN1, PCSK6, SLC35F1, GCN1, CPD, PPM1L, HAND2, TPM3, C4B, ALDH1A2, ZFP36, FNDC3B, ASB2, NAV2, MEIS1, POR, S1PR1, IGFBP5, EPHB1, PTPRB, IL10RA, DENND2C, MCTP1, LRCH3, LPIN1, VAV3, PPARA, RBM38, FYTTD1, CRISPLD2, CLIP1, ANXA1, ITPR2, AQR, TCF7L1, IFT54, RASL12, SEPTIN11, RAB30, LUC7L2, HACD1, LGI4, SPATA7, SLC22A17, DOCK6, PIP5K1B, NDUFS1, MTX2, FHIT, INVS, NBL1, TENM2, AGPAT3, RTN4, NEO1, MYPN, CD200, MECP2, FMO2, LDHB, TMEM38A, NR2F2, CD74, KIRREL3, PLXNB3, MITF, GFOD1, PKP2, PTOV1, PFKFB1, IRAG1, ABI3BP, MB21D2, TNFSF13B, DDX39B, NR4A1, PLIN3, PRR16, SHANK3, PPFIA1, LRRFIP2, MADD, HIBCH, CPEB2, PPIP5K1, KIDINS220, PHTF2, MGA, KRT19, METTL24, BLCAP, PRKCH, PPM1F, GNAQ, TNFRSF21, C1QC, CRIM1, PARP8, HECW2, CPEB3, PEX5L, ITM2B, PCDHGC5, GRAMD1B, NIT1, GDPD1, CHL1, TGFBR1, ILK, COL5A2, IFITM2, SSBP2, SMTN, NHSL2, FXYD1, GPCPD1, DAB2IP, SOBP, MAP3K5, HDAC5, TTC28, ARHGAP21, SRGAP2, DGKH, MYO5B, CITED2, RALGPS1, MYO1D, MYOZ2, MYO18A, SCEL, LCP2, COBL, SLC22A4, KLF7, TMSB10, MYCBP2, MGP, ZNF710, TRIM23, PDE4B, EGR1, LTBR, DPYD, TMEM182, RETREG1, RAC1, DBP, DUSP1, LAMB1, SNTA1, PTPN13, MAP1LC3A, TWF2, TMEM82, TANC1, BNC2, HCK, CSPP1, ZDHHC1, KANK1, FXR1, FSTL1, TRIM55, RPL14, SPARCL1, FAM13A, ADGRA3, PCDH11X, LARP1B, CCNT2, RASAL2, EZR, EFEMP1, PEG3, MICAL2, ETV6, LRMDA, PCCA, ZC3H4, SGPL1, TCF4, MS4A4A, TMEM117, C1R, FBLN2, ARHGAP26, CLEC3B, C1QB, CLK4, PTPRD, POLR2L, RGL1, GUCY1A2, FREM2, CADM2, RASIP1, DGCR2, ADHFE1, ZBTB16, MYO1B, PHLDB1, SLC8A1, TOB2, BCL6, SAMD4A, HYAL2, RBMS3, TMEM63B, ACADM, CSNK2A1, C7, BTBD9, ADAM23, TMEM161B, UQCRC2, HMCN2, GIGYF2, RASGEF1C, ACADVL, ABHD17B, CHN1, GTF3C2, STAB1, BCL11A, GRIP2, FGF7, TP53INP2, ARL15, ADGRL3, PIP4K2A, FAM13C, ENO3, EBF3, LHFPL2, SLC16A1, ANK3, MAP4, COL3A1, STAT1, SLC16A7, NEDD9, KANSL1L, NTM, AP1S2, CHN2, GNE, MEF2D, VLDLR, TPCN1, TBX20, MYLK, ADAMTSL1, ID4, GFRA2, NIPSNAP2, SPTAN1, ARHGAP29, DNMBP, ABCF3, CKMT2, ADGRF5, CEP85L, SBNO2, ACADL, SMOC1, NEXN, HIBADH, RNF152, CLMP, CAV1, NRG4, BAIAP2L1, SIRT3, S100A10, ATP2B1, PDGFA, PPARGC1A, SOCS3, TBC1D14, SKAP2, PPM1E, PTPRK, DICER1, SLCO2A1, SPARC, FHL1, FBLIM1, PTK2B, GJC1, ECH1, SDC2, MDFIC, ADAM10, ATG10, CYTH3, STK26, SOX5, KIF5B, CLSTN2, TBC1D4, PNMA8B, JPH2, PAM, COX10, MAF, FAF1, TRAK2, BCL2, MYOM1, LETM2, CACNA2D3, CALD1, FADS1, SMIM1, PAPPA, MAPRE3, RORA, ST7, PACS1, AQP1, MPP7, LARGE1, ITGB5, CLUH, LRRC3B, CGNL1, HSBP1, TES, FGGY, SLC38A3, MGAT5, PPP2R3A, WDR82, IL13RA1, STK39, CACNB2, ADAP2, LDLRAD4, ROBO4, RBFOX1, ID3, ANKRD12, IL1RAPL1, RBFOX2, HSPB8, MAFG, FGF13, NEBL, PDE7A, SLC6A8, COQ9, ACOT11, SLC25A3, DNAJA4, RBM47, FGD5, AARS1, LRP10, HIP1, MEF2C, PLA2G4A, KIF24, OGDH
